Paper: PMC4127931
Source: Rummagene, which extracts columns of genes from supplementary tables. Genes are given as human symbols even where the study used another organism, and not in the table's order.

Column: bmjopen-2014-004930.draft_revisions.pdf-244-DEG
Caption: Author's manuscript
Genes (9): SLC25A1, UQCRH, CIAO2B, ATP5F1B, ARPC2, RPL10, MRPL24, PSMC5, RPL37
